Paper: PMC10952302
Gene lists read by software from the paper's tables and supplementary files (Rummagene). Names were converted to human gene symbols, whatever the organism studied; row order is not kept.

Column: ANA-94-713.nxml-TABLE_2-Locus_name; ANA-94-713-s001.xlsx-Table_S10-Table_S10_Primary_meta-analysis_in_ten_European_cohorts_-_results_from_each_individual_cohort; ANA-94-713-s001.xlsx-Table_S11-Unnamed_1; ANA-94-713-s001.xlsx-Table_S19-Table_S19_Protein-coding_genes_identified_through_fine-mapping_and_functional_genomics_and_druggability_of_these_genes; ANA-94-713-s001.xlsx-Table_S19-Unnamed_3
Genes (7): DUSP10 FHL5 FTCDNL1 LRP1 MERTK PLCE1 WNT2

Column: ANA-94-713.nxml-TABLE_3-Locus_name; ANA-94-713-s001.xlsx-Table_S13-Table_S13_Trans-ancestry_meta-analysis_of_ten_European_and_one_East_Asian_cohorts_-_results_from_each_individual_cohort
Genes (7): CAPN2 DUSP10 FHL5 FTCDNL1 LRP1 MERTK PLCE1

Column: ANA-94-713-s001.xlsx-Table_S6-Table_S6_Potential_opportunities_for_drug_repurposing
Genes (5): CFH CFTR LRP1 MAPT MERTK

Column: ANA-94-713-s001.xlsx-Table_S14-Unnamed_3
Genes (14): ADCYAP1R1 ADH4 ANO3 CAPN2 CLOCK CRY1 HCRTR2 MAGI1 MERTK MME MTDH PTGFRN RAMP1 SATB2

Column: ANA-94-713-s001.xlsx-Table_S16-Table_S16_Fine_mapping_of_causal_gene_sets_FOCUS; ANA-94-713-s001.xlsx-Table_S16-Unnamed_2; ANA-94-713-s001.xlsx-Table_S19-Unnamed_5
Genes (8): CAPZA2 CFTR KLHL32 MAPT MERTK NDUFAF4 SATB2 TMEM87B

Column: ANA-94-713-s001.xlsx-Table_S17-Unnamed_5; ANA-94-713-s001.xlsx-Table_S19-Unnamed_7
Genes (9): DUSP10 FBLN7 FNDC5 KDM4B LRP1 MERTK ST7 TMEM87B UFL1

Column: ANA-94-713-s001.xlsx-Table_S19-Unnamed_6
Genes (8): CFH CFTR FBLN7 KCNT2 MERTK SATB2 TMEM87B UFL1

Column: ANA-94-713-s001.xlsx-Table_S27-Unnamed_1
Genes (8): CAPN2 DUSP10 FHL5 FTCDNL1 LRP1 MERTK PLCE1 WNT2

Column: ANA-94-713-s001.xlsx-Table_S29-Unnamed_1
Genes (68): ABHD17C AMBRA1 ANKDD1B ANKRD36C ASTN2 ATP2B1 ATRIP C1orf87 CACNA1A CAMTA1 CARF CFDP1 CNNM2 DLST EHMT2 FHL5 HMOX2 HOXB3 HPSE2 HTRA1 IFT43 INPP5A INPP5B IRAG1 ITGB5 KCNK5 KIF26B LRCH1 LRP1 MACF1 MEF2D MLXIPL MPPED2 MRC2 MRGPRE MYO3B NCOR2 NFIB NOL4L NSD1 PDZRN4 PHACTR1 PLA2G4A PLCE1 PRDM16 PTK2B RABGAP1L RBM20 REV3L RNF213 RUNX1 SERPINA1 SLC24A3 SMG6 SNX24 SUGCT SUGP1 TBC1D16 TGFBR3 THADA TJP2 TMEM51 TSPAN12 YAP1 ZBTB4 ZEB2 ZMYND8 ZNF462
